Paper: PMC3865151
Source: Rummagene, which extracts columns of genes from supplementary tables. Genes are given as human symbols even where the study used another organism, and not in the table's order.

Column: pone.0082656.s001.xls-complete_protein_data-Gene_Symbol
Caption: protein spots based on their statistical significance, fold change, and correlation across the comparisons (**Table S1**)  Mass spectrometry identification and semi-quantitative ratios for 93 differentially expressed protein spots. The spots of interest were detected based on the in-gel analysis and spot picking design by DeCyder software. MALDI-TOF MS and TOF/TOF tandem MS/MS were performed and resulting peptide mass and the associated fragmentation spectra were submitted to MASCOT search engine. Candidates with either protein score C.I. % or Ion C.I. % greater than 95 were considered significant. The best matches were selected based on C.I.% and pI/MW location of the spot in the gel. The dataset provides an overview of the semiquantitative ratios, p-values, and FDR values for each group comparison of interest, as calculated by DeCyder software (see Methods). Relative contribution of each protein to the EoC trait is also shown, as calculated by WGCNA analysis of protein expression in cortex and midbrain of mice subjected to CIE paradigm. WGCNA-related columns show correlation between individual proteins and the EoC trait, with relative p-values and rank. Module information are also included: Number, color, and frequency (size). In correlation columns, blue represents negative and red represents positive correlations. Green p-values are <0.05.(XLS)  Click here for additional data file
Genes (67): ENO1, ALDH5A1, ALAD, NME2, EFHD2, PGAM1, STXBP1, NDUFB9, CAP2, SEPTIN5, PPP3CA, PCBP2, UQCRFS1, ANXA5, DPYSL2, HSPA12A, GSTP1, THOP1, GNAO1, NAPB, SEPTIN7, HSPE1, RACK1, PTGR3, PDHX, GNG4, NDUFB7, CKB, HSPD1, HBB, HSPA8, FLOT1, DPYSL3, PEA15, DNM1L, SOD1, FKBP4, HK1, PDXK, PEBP1, NEFL, MDH1, GSR, TKT, LAMTOR2, SYN2, PRDX5, TUBB4A, CALB2, UQCRC1, SNCA, ABAT, ACTG1, ALDOC, HNRNPA2B1, ACLY, VSNL1, FIS1, SGTA, GPD1L, DNM1, HSP90AA1, GNB4, FNIP1, FSCN1, HNRNPK, PNPO
